Paper: PMC9552914
Gene lists read by software from the paper's tables and supplementary files (Rummagene). Names were converted to human gene symbols, whatever the organism studied; row order is not kept.

Column: mmc2.xlsx-Sheet2-Supplementary_data_1_The_predicted_transcription_factors_binding_to_Neat1_promoter
Caption: analysis by using the ChIPBase database25 to screen for TFs responsible for Neat1_2 upregulation (**Data S1**)  Data S1. The predicted transcription factors binding to Neat1 promoter
Genes (179): MIXL1, MAF, VDR, BHLHE40, FOXH1, NR3C1, DBP, NFYB, ELK1, HES4, GATA4, ELK4, RFX5, EBF1, GMEB1, ZNF217, NFYC, TEAD4, FOSL1, MXI1, BACH2, USF1, POU5F1, E2F7, E2F2, ETV5, NEUROG3, MYC, PGR, ZNF407, ARID3A, MEF2C, UBTF, OTX2, NFIC, TCF12, ZFX, STAT6, MAFB, SRF, IKZF1, CUX1, E2F6, NFYA, USF2, NANOG, STAT3, HOXA4, FOSL2, SMARCC2, OVOL2, TCF3, PAX5, SOX17, MAX, GATA6, RUNX1, ZNF263, VEZF1, GLI2, MNT, POU2F2, RXRA, ZBTB17, HOXB13, MAFK, TP63, EOMES, SP4, DLX6, MECOM, ZNF281, FOXG1, GATA2, BACH1, E2F3, AFF4, TEAD2, TP53, TP73, ZNF143, SMAD4, ZNF83, ATF3, GATA1, BATF, PROX1, PPARG, ERG, TERF1, HOXA7, THAP11, MBD3, NR1D1, E2F4, PRDM1, CTCFL, ZKSCAN1, MAZ, EGR1, HOXA1, RELA, ATOH1, SP1, SIX5, MEF2A, BCL6, HBP1, MAFF, BCL11A, LEF1, ETS1, E2F1, HMGN3, SPI1, TCF4, CEBPA, HAND1, ATF1, CREB1, STAT2, HINFP, CLOCK, HEY1, STAT1, ELF1, HNF4A, JUN, HOXA10, GMEB2, PIAS1, SMAD1, CEBPZ, KLF5, DLX1, AR, KLF4, NFAT5, YY1, NRF1, PBX1, CTCF, RUNX3, NCOR2, IRF4, NFE2L2, FOXA2, PBX3, HOXA13, FOXD2, GRHL1, FOXM1, TAL1, HOXC6, ASCL2, KDM5B, ZNF236, ZMIZ1, GATA3, ZEB1, ZBED4, FOS, REST, NR2C2, ATF2, NKX2-2, NR4A1, JUND, NFATC1, SOX2, FOXA1, NR5A1, CEBPB, JUNB, RCOR1, ESR1, NFE2, AFF1, THAP1

Column: mmc3.xlsx-Sheet2-Unnamed_2
Caption: intersetion of the predicted TFs and the TFs identified by mass spectrometry (Figure 1J; **Data S2**)  Data S2. The proteins pulled down by Neat1 promoter
Genes (57): RPL4, SERPINF2, ATP6V1B1, BYSL, DBNL, PGK2, ZNF622, LUC7L3, METAP2, CDSN, ETF1, RELA, RSL1D1, RBBP4, DMAP1, DDX6, DDX39B, NUSAP1, DCTN2, MFAP1, CCDC86, TRIP4, UMPS, EIF2S3, ELSPBP1, REXO4, DDX19B, FAF2, ZNF207, GRWD1, SEPTIN8, U2AF2, SAMM50, PSMD12, TP53, YBX1, PACSIN2, NAP1L4, CPSF7, SQSTM1, G6PD, RRP9, DDX39A, BLMH, TOR1AIP1, YBX3, RBBP7, RPL3, PPP2R2A, RBMX, TOM1L2, LSM14A, KNOP1, CHTF8, DLST, CCNB1, ALDH3A2
